Paper: PMC10820991 (part 2 of 2)
Source: Rummagene, which extracts columns of genes from supplementary tables. Genes are given as human symbols even where the study used another organism, and not in the table's order.

Column: Table_1.xlsx-Tcyt_activation-Unnamed_0
Genes (1560): A2M, AAK1, ABCE1, ABRACL, ACAA2, ACADM, ACADVL, ACAT2, ACOT7, ACSL4, ACTB, ACTL6A, ACTN1, ACTR3, ADAM19, ADK, ADRB2, AFDN, AGFG1, AHCY, AHI1, AHNAK, AIF1, AKAP11, AKAP13, AKNA, AKR1B1, ALYREF, ANAPC11, ANAPC15, ANKH, ANKRD12, ANKRD13D, ANKRD26, ANKRD49, ANLN, ANP32A, ANP32B, ANP32E, ANXA1, ANXA2, ANXA5, ANXA6, AOAH, AP1S1, AP2S1, AP3M2, APEX1, APMAP, APOBEC3G, APOL6, APOLD1, APRT, ARAP2, ARB2A, ARHGAP11A, ARHGAP25, ARHGAP26, ARHGDIA, ARHGEF1, ARHGEF6, ARL3, ARL6IP1, ARL6IP4, ARL6IP5, ARMH1, ARPC1B, ARPC2, ARPC3, ARPC4, ARPC5, ASB2, ASF1B, ASH1L, ASPM, ASXL2, ATAD2, ATAD5, ATF7IP, ATG12, ATIC, ATM, ATOSA, ATOX1, ATP1B3, ATP5F1A, ATP5F1B, ATP5F1C, ATP5IF1, ATP5MC1, ATP5MC2, ATP5MC3, ATP5MF, ATP5MG, ATP5PF, ATP6V0E1, ATP6V1G1, ATP8A1, ATP8B4, ATXN7L1, AURKA, AURKAIP1, AURKB, AUTS2, B2M, BANF1, BARD1, BATF, BAX, BAZ1B, BBC3, BBLN, BBX, BCL11B, BCL2, BCL2L1, BCL2L11, BCL2L12, BCL9L, BHLHE40, BIN2, BIRC3, BIRC5, BLM, BOLA3, BRCA1, BRCA2, BRD10, BRD2, BRI3BP, BRIP1, BRIX1, BST2, BTF3, BTG1, BTG2, BTLA, BTN3A1, BTN3A2, BTN3A3, BUB1, BUB1B, BUB3, BZW1, BZW2, C16orf54, C1orf21, C21orf58, C9orf40, CACYBP, CALCOCO2, CALM2, CALM3, CALR, CAP1, CAPG, CAPNS1, CAPRIN1, CARHSP1, CARS1, CASP3, CASP8, CAVIN3, CBFB, CBR1, CBR3, CBX1, CBX3, CBX5, CBX7, CCAR1, CCDC124, CCDC167, CCDC174, CCDC18, CCDC181, CCDC186, CCDC34, CCDC88C, CCL5, CCNA2, CCNB1, CCNB2, CCND2, CCNE1, CCNE2, CCNF, CCNH, CCNL1, CCPG1, CCR4, CCR7, CCSER2, CCT2, CCT4, CCT5, CCT6A, CCT7, CD109, CD151, CD2, CD200, CD247, CD27, CD320, CD37, CD38, CD3G, CD44, CD46, CD48, CD63, CD7, CD70, CD81, CD83, CD84, CD8A, CD9, CD96, CDC123, CDC20, CDC25B, CDC40, CDC42EP3, CDC42SE1, CDC42SE2, CDC45, CDC6, CDCA2, CDCA3, CDCA4, CDCA5, CDCA7, CDCA7L, CDCA8, CDK1, CDK13, CDK17, CDK2AP2, CDK4, CDKN1B, CDKN2A, CDKN2C, CDKN2D, CDKN3, CDT1, CDV3, CEBPD, CENPA, CENPE, CENPF, CENPH, CENPK, CENPM, CENPN, CENPU, CENPW, CENPX, CEP152, CEP295, CEP55, CEP57, CFL1, CHAF1A, CHCHD1, CHCHD2, CHD1L, CHD2, CHD4, CHEK1, CHIC2, CHST12, CIP2A, CIRBP, CIRSR, CISD1, CISH, CIT, CITED2, CKAP2, CKAP2L, CKAP5, CKLF, CKS1B, CKS2, CLDND1, CLEC2B, CLIC1, CLIC3, CLK1, CLK4, CLPP, CLSPN, CLTA, CLTC, CMC1, CMPK1, CMSS1, CMTM6, CNOT4, CNOT6L, CNOT9, CNTRL, COL6A2, COMMD4, COMMD6, COMTD1, COPRS, COPS3, CORO1A, COTL1, COX17, COX5A, COX6C, COX7B, COX8A, COXFA4, CPAP, CREBRF, CREM, CSE1L, CSF1, CSF2, CSNK2B, CST7, CTLA4, CTNNAL1, CTPS1, CTSA, CTSS, CWF19L2, CXCR3, CXCR4, CXCR6, CYBA, CYC1, CYCS, CYLD, CYP1B1, CYTIP, DARS1, DAZAP1, DAZAP2, DBF4, DBI, DCAF7, DCP2, DCTPP1, DCUN1D5, DDB2, DDIT3, DDT, DDX21, DDX24, DDX39A, DDX5, DDX6, DECR1, DEK, DENR, DEPDC1, DEPDC1B, DGKH, DHFR, DHRS3, DHX15, DHX9, DIAPH3, DKC1, DLGAP5, DNA2, DNAJA1, DNAJB6, DNAJB9, DNAJC15, DNAJC9, DNMT1, DNMT3A, DOCK10, DPP4, DSCC1, DTL, DTYMK, DUSP2, DUSP5, DUSP6, DUT, DYNC2I2, DYNLL1, DYRK2, E2F1, E2F8, EAPP, EBNA1BP2, EBP, ECHS1, ECT2, EED, EEF1B2, EEF1D, EEF1E1, EEF2, EEIG1, EFHD2, EID1, EIF1AX, EIF1AY, EIF2AK1, EIF2S1, EIF2S2, EIF3A, EIF3B, EIF3E, EIF3H, EIF3I, EIF3L, EIF4A2, EIF4A3, EIF4G1, EIF5A, EIF5B, ELAVL1, ELF2, ELOC, EMC9, EML4, EMP3, ENO1, ENY2, EOMES, EPB41, EPB41L2, EPC1, EPHA4, EPRS1, ERH, ERI1, ESCO2, ESYT1, ETF1, ETFA, ETFB, ETHE1, EVA1B, EWSR1, EXO1, EXOSC8, EZH2, F2R, FABP5, FAM111A, FAM111B, FAM120A, FAM53B, FANCD2, FANCI, FAU, FBL, FBXO32, FBXO34, FBXO5, FCGR3A, FCRL6, FDPS, FDX1, FEN1, FGD3, FGFBP2, FGFR1, FH, FIBP, FILIP1L, FKBP11, FKBP2, FKBP3, FKBP5, FLT3LG, FOXM1, FTL, FURIN, FUT8, FXYD5, FXYD7, FYN, G3BP1, G3BP2, GAB3, GABARAPL1, GADD45GIP1, GALM, GALNT11, GAPDH, GART, GBP2, GCC2, GDI2, GGA2, GGCT, GGH, GIMAP1, GIMAP2, GIMAP4, GIMAP7, GINS1, GINS2, GLCCI1, GLIPR1, GLIPR2, GLRX3, GLRX5, GMNN, GMPS, GNAI2, GNB2, GNG5, GNG8, GNL2, GNL3, GOLGA8B, GOT2, GPATCH4, GPI, GPN3, GPR155, GPR174, GPR183, GPSM3, GPX4, GRK3, GSPT1, GSTO1, GSTP1, GTF2A2, GTF2H5, GTF2I, GTF3A, GTF3C6, GTPBP4, GTSE1, GYPC, GZMA, GZMB, GZMH, GZMK, GZMM, H1-1, H1-10, H1-2, H1-3, H1-4, H1-5, H2AC11, H2AC12, H2AC13, H2AC14, H2AC15, H2AC16, H2AC20, H2AC21, H2AC4, H2AC6, H2AC8, H2AJ, H2AX, H2AZ1, H2AZ2, H2BC18, H2BC3, H2BC9, H3C10, H3C2, H3C3, H3C7, H3C8, H4C3, H4C4, H4C5, H4C8, HADHA, HAT1, HAUS1, HAVCR2, HBP1, HCFC1, HCST, HDAC2, HDAC7, HDGF, HECA, HELLS, HIKESHI, HINT1, HINT2, HIRIP3, HJURP, HK1, HLA-A, HLA-B, HLA-C, HLA-DPA1, HLA-DPB1, HLA-DQB1, HLA-DRB1, HLA-E, HLA-F, HMGA1, HMGB1, HMGB2, HMGB3, HMGN1, HMGN2, HMGN3, HMMR, HNRNPA1, HNRNPA2B1, HNRNPA3, HNRNPAB, HNRNPC, HNRNPD, HNRNPF, HNRNPK, HNRNPM, HNRNPR, HNRNPU, HOPX, HP1BP3, HPRT1, HSBP1, HSP90AA1, HSP90AB1, HSP90B1, HSPA4, HSPA5, HSPA8, HSPA9, HSPB1, HSPD1, HSPH1, HTATSF1, HUWE1, IARS1, ID2, IDH2, IDS, IER2, IFI16, IFI27L1, IFI27L2, IFITM2, IFNGR1, IFT25, IKBIP, IKZF1, IKZF4, IL10RA, IL27RA, IL2RA, IL2RB, IL32, IL4I1, IL4R, IL7R, ILF2, ILF3, IMMT, IMPDH2, INCENP, IPO5, IPO7, IRF1, IRF3, IRF4, ISCU, ISG20, ISOC2, ITGA5, ITGAE, ITGB1, ITGB2, ITGB3BP, ITGB7, ITM2A, ITM2B, ITM2C, IVNS1ABP, JAK1, JAKMIP2, JAML, JPT1, JUN, KANSL1, KAT6A, KDM5B, KDM7A, KHDRBS1, KHSRP, KIF11, KIF14, KIF15, KIF18A, KIF20B, KIF22, KIF23, KIF2C, KIF4A, KIFC1, KLF13, KLF2, KLF3, KLF6, KLHL24, KLRB1, KLRD1, KLRG1, KMT2E, KMT5A, KNL1, KNSTRN, KNTC1, KPNA2, KPNB1, LACTB, LAG3, LAIR2, LAMTOR2, LARP4, LAYN, LBH, LBR, LCP2, LDHA, LDHB, LEF1, LEO1, LEPROTL1, LGALS1, LGALS3, LIF, LIG1, LIMS1, LITAF, LMAN1, LMNB1, LMNB2, LMO4, LPAR6, LPGAT1, LPIN2, LRPPRC, LRR1, LRRC59, LRRFIP1, LSM2, LSM3, LSM4, LSM5, LSM7, LST1, LTA, LTB, LTV1, LY9, LYAR, LYZ, MACROH2A1, MAD2L1, MAD2L2, MAF, MAGED2, MAGOHB, MAL2, MAP7D3, MAPK1, MAPKAPK3, MASTL, MAT2A, MATK, MBD2, MBP, MCM10, MCM2, MCM3, MCM4, MCM5, MCM6, MCM7, MCM8, MCTP2, MCTS1, MCUR1, MDFIC, MDH1, MDH2, MDN1, MECP2, MELK, METAP2, METRNL, MFAP1, MGAT1, MGAT4A, MICOS10, MIDN, MIF, MIS18A, MIS18BP1, MKI67, MLEC, MMS22L, MND1, MORC3, MPHOSPH8, MPHOSPH9, MPST, MRFAP1, MRPL1, MRPL11, MRPL12, MRPL13, MRPL14, MRPL15, MRPL16, MRPL17, MRPL18, MRPL27, MRPL3, MRPL36, MRPL37, MRPL4, MRPL40, MRPL41, MRPL51, MRPL52, MRPL57, MRPS12, MRPS15, MRPS16, MRPS21, MRPS26, MRPS33, MRPS34, MRTO4, MSH2, MSH6, MSN, MT-ATP8, MT-CO3, MT-ND3, MT-ND4L, MT1E, MT1X, MT2A, MTCH2, MTDH, MTERF4, MTHFD1, MTHFD1L, MTHFD2, MXD3, MXD4, MXI1, MYADM, MYB, MYBL1, MYBL2, MYC, MYL12A, MYL6, MYL6B, MYLIP, MYO1E, MYO1F, MYO1G, MZT2A, MZT2B, N4BP1, N4BP2, N4BP2L2, NAA10, NAA38, NABP2, NAMPT, NANS, NAP1L1, NAP1L4, NASP, NCAPD2, NCAPD3, NCAPG, NCAPG2, NCAPH, NCAPH2, NCF4, NCK1, NCOR1, NCR3, NDC80, NDFIP1, NDFIP2, NDUFA12, NDUFA2, NDUFAB1, NDUFAF8, NDUFB2, NDUFB3, NDUFB6, NDUFB8, NDUFS5, NDUFS6, NDUFS8, NDUFV1, NDUFV2, NEDD9, NEIL3, NEK2, NFATC2, NFE2L3, NFKB1, NHP2, NHS, NIT2, NKG7, NME1, NMRK1, NOLC1, NONO, NOP10, NOP14, NOP53, NOP56, NOP58, NPC1, NPM1, NPM3, NPW, NR1D2, NR3C1, NSD2, NSMCE3, NUB1, NUCB2, NUCKS1, NUCLEOLIN, NUDC, NUDCD2, NUDT1, NUDT11, NUDT21, NUDT5, NUF2, NUP107, NUP210, NUP37, NUP58, NUP62, NUSAP1, NUTF2, OASL, OFD1, OLA1, ORC6, ORMDL1, OSM, OXCT1, PA2G4, PABPC1, PABPC4, PAG1, PAICS, PAK1, PAK1IP1, PARK7, PARP1, PARP11, PARP8, PARPBP, PATL2, PAXX, PBK, PBXIP1, PCBP2, PCLAF, PCMTD1, PCNA, PCNT, PDAP1, PDCD11, PDCD4, PDCD5, PDE4A, PDHA1, PDIA6, PDS5A, PDS5B, PEBP1, PELP1, PET100, PFDN2, PFDN5, PFKP, PFN1, PGAM1, PGP, PHB1, PHB2, PHC3, PHF1, PHF19, PHF6, PHLDA1, PHPT1, PHTF2, PIF1, PIGX, PIK3IP1, PIK3R1, PIM1, PIM2, PIN1, PITPNC1, PKM, PKMYT1, PLAAT4, PLCG2, PLCL2, PLEK, PLEKHA1, PLEKHF1, PLEKHO1, PLGRKT, PLK1, PMAIP1, PMEPA1, PMF1, PMVK, PNRC1, POLA1, POLD2, POLD3, POLE2, POLE3, POLQ, POLR1F, POLR2A, POLR2E, POLR2H, POLR2L, POLR3K, POMP, POP7, POU2F2, PPIA, PPM1G, PPM1K, PPP1CA, PPP1CC, PPP1R14B, PPP2R2B, PPP2R5C, PRC1, PRDM1, PRDM11, PRDX1, PRDX2, PRDX3, PRDX6, PRELID1, PRF1, PRIM1, PRKACB, PRKAR1B, PRKCA, PRKDC, PRKX, PRMT1, PRMT2, PRPF40A, PRR11, PRR5L, PRRC2B, PSIP1, PSMA2, PSMA3, PSMA4, PSMA5, PSMA7, PSMB1, PSMB2, PSMB3, PSMB5, PSMB6, PSMB8, PSMC1, PSMC3, PSMC5, PSMD1, PSMD12, PSMD14, PSMD2, PSMD7, PSMD8, PSME2, PSMG1, PTBP1, PTGER2, PTGES3, PTGIR, PTMA, PTPN11, PTPN4, PTPN6, PTPN7, PTPRC, PTPRE, PTTG1, PURA, PXMP2, PYHIN1, R3HDM2, RAB11FIP1, RAB8A, RABAC1, RABGAP1L, RABL6, RAC1, RAC2, RACGAP1, RACK1, RAD21, RAD51AP1, RAD51C, RALA, RALGAPA1, RALY, RAN, RANBP1, RANGAP1, RASA3, RBBP7, RBBP8, RBM17, RBM3, RBMX, RBPJ, RBX1, RCAN3, RCC1L, RCC2, RCSD1, RDH10, RDX, RECQL, REG4, RESF1, RFC1, RFC2, RFC3, RFC4, RFWD3, RGCC, RGS10, RGS16, RHOA, RHOC, RILPL2, RIPOR2, RMI1, RMI2, RNASEH2B, RNASEH2C, RNF125, RNF166, RNF19A, RNF213, RNPS1, ROMO1, RPA1, RPA3, RPL12, RPL21, RPL23, RPL23A, RPL26L1, RPL30, RPL32, RPL34, RPL35A, RPL36AL, RPL38, RPL39, RPL39L, RPL41, RPL9, RPLP0, RPS2, RPS21, RPS26, RPS27, RPS27A, RPS28, RPS29, RPS3, RPSA, RRM1, RRM2, RSBN1, RSL1D1, RSRP1, RTRAF, RUNX1, RUVBL1, S100A11, S100A4, S100A6, S1PR1, S1PR5, SAC3D1, SAE1, SAMD3, SAMD9, SAMHD1, SAMSN1, SARAF, SASS6, SATB1, SCAF11, SCCPDH, SDF2L1, SEC11A, SEC61B, SEC61G, SEC62, SELENOH, SELENOM, SELENOW, SELL, SELPLG, SEM1, SENP7, SEPHS2, SERINC1, SESN3, SET, SETD2, SF1, SF3A3, SF3B5, SFXN1, SGMS1, SGO1, SGO2, SH3BP5, SHCBP1, SHMT2, SIVA1, SKA1, SKA2, SKA3, SKAP1, SKI, SKIL, SLAMF1, SLAMF7, SLBP, SLC1A4, SLC1A5, SLC25A3, SLC25A31, SLC25A5, SLC25A51, SLC25A6, SLC27A2, SLFN12L, SLFN5, SLIRP, SLTM, SLX9, SMAD7, SMAP1, SMAP2, SMARCC1, SMC1A, SMC2, SMC3, SMC4, SMCO4, SMS, SMURF2, SNRNP25, SNRNP70, SNRPA, SNRPA1, SNRPB, SNRPC, SNRPD1, SNRPD3, SNRPE, SNRPF, SNRPG, SNRPN, SNU13, SNX10, SNX5, SNX9, SOCS1, SOCS2, SOD1, SON, SORL1, SOS1, SPAG5, SPATA13, SPC24, SPC25, SPDL1, SPTBN1, SQLE, SRGAP3, SRI, SRM, SRP72, SRP9, SRPK1, SRRT, SRSF1, SRSF10, SRSF11, SRSF2, SRSF3, SRSF4, SRSF5, SRSF7, SSBP1, SSNA1, SSRP1, ST8SIA1, STIL, STIP1, STK17A, STK17B, STK38, STK4, STMN1, STOM, STOML2, SUCLG1, SUMO1, SUMO2, SUMO3, SUN2, SUPT16H, SUZ12, SYF2, SYNCRIP, SYNE1, SYNE2, TAB2, TACC3, TAF15, TAGLN2, TALDO1, TANK, TARS1, TBC1D2B, TBC1D4, TBCC, TBCD, TC2N, TCERG1, TCF19, TCF7, TCP1, TDG, TES, TESC, TESPA1, TEX30, TFAM, TFDP1, TFRC, TGFBR2, TGFBR3, TGIF1, THOC7, THRAP3, TIGIT, TIMCC, TIMELESS, TIMM10, TIMM17A, TIMM8B, TIMP1, TIPIN, TK1, TKT, TLE4, TMA16, TMEM106C, TMEM123, TMEM14C, TMEM160, TMEM243, TMEM43, TMEM59, TMPO, TMSB10, TNFAIP3, TNFAIP8, TNFRSF18, TNFRSF1B, TNFRSF25, TNFRSF4, TNFRSF9, TNFSF10, TNFSF12, TNFSF13B, TNFSF4, TNRC6B, TNRC6C, TOMM40, TOMM7, TOP1, TOP2A, TOPBP1, TPGS2, TPI1, TPM3, TPM4, TPR, TPRKB, TPT1, TPX2, TRA2B, TRAF3IP3, TRANK1, TRAPPC1, TRAPPC10, TRAPPC6A, TRAT1, TRIM22, TRIM28, TRIM52, TRMO, TROAP, TSC22D3, TSPAN5, TSPO, TSR1, TTC14, TTC39B, TTF1, TTF2, TTK, TUBA1A, TUBA1B, TUBA1C, TUBB, TUBB1, TUBB4B, TUBG1, TUFM, TUT4, TXK, TXLNA, TXN, TXN2, TXNDC17, TXNIP, TXNL4A, TXNRD1, TYMP, TYMS, TYROBP, UBA1, UBA2, UBALD2, UBAP2L, UBB, UBC, UBE2C, UBE2I, UBE2M, UBE2N, UBE2S, UBE2T, UBL3, UBR2, UCHL5, UHRF1, UNG, UQCC2, UQCRC1, UQCRFS1, UQCRH, UQCRQ, USP1, USP11, USP14, UTP11, UTRN, VAMP2, VASP, VCP, VDAC1, VDAC2, VDAC3, VDR, VIM, VMP1, VPS25, VPS29, VPS4B, VRK1, WBP4, WDHD1, WDR1, WDR43, WDR75, WDR76, WEE1, WHAMM, WIPF1, XCL1, XCL2, XPO1, XRCC2, XRCC5, XRCC6, YBX1, YEATS4, YPEL3, YPEL5, YTHDC1, YWHAE, YWHAH, ZBP1, ZBTB1, ZBTB20, ZBTB32, ZBTB38, ZBTB7A, ZCRB1, ZDHHC12, ZEB2, ZFP36, ZFP36L2, ZFYVE28, ZNF276, ZNF33A, ZNF430, ZNF506, ZNF593, ZNF704, ZNF706, ZNF721, ZNF91, ZNF92, ZWILCH, ZWINT

Column: Table_1.xlsx-Tcyt_activation-gene
Genes (1595): A2M, AAK1, ABCE1, ABRACL, ACAA2, ACADM, ACADVL, ACAT2, ACOT7, ACSL4, ACTB, ACTG1, ACTL6A, ACTN1, ACTR3, ADAM19, ADK, ADRB2, AFDN, AGFG1, AHCY, AHI1, AHNAK, AIF1, AKAP11, AKAP13, AKNA, AKR1B1, ALYREF, ANAPC11, ANAPC15, ANKH, ANKRD12, ANKRD13D, ANKRD26, ANKRD49, ANLN, ANP32A, ANP32B, ANP32E, ANXA1, ANXA2, ANXA5, ANXA6, AOAH, AP1S1, AP2S1, AP3M2, APEX1, APMAP, APOBEC3G, APOL6, APOLD1, APRT, ARAP2, ARB2A, ARHGAP11A, ARHGAP25, ARHGAP26, ARHGDIA, ARHGDIB, ARHGEF1, ARHGEF6, ARL3, ARL6IP1, ARL6IP4, ARL6IP5, ARMH1, ARPC1B, ARPC2, ARPC3, ARPC4, ARPC5, ASB2, ASF1B, ASH1L, ASPM, ASXL2, ATAD2, ATAD5, ATF7IP, ATG12, ATIC, ATM, ATOSA, ATOX1, ATP1B3, ATP5F1A, ATP5F1B, ATP5F1C, ATP5IF1, ATP5MC1, ATP5MC2, ATP5MC3, ATP5MF, ATP5MG, ATP5PF, ATP6V0E1, ATP6V1G1, ATP8A1, ATP8B4, ATXN7L1, AURKA, AURKAIP1, AURKB, AUTS2, B2M, BANF1, BARD1, BATF, BAX, BAZ1B, BBC3, BBLN, BBX, BCL11B, BCL2, BCL2L1, BCL2L11, BCL2L12, BCL9L, BHLHE40, BIN2, BIRC3, BIRC5, BLM, BOLA3, BRCA1, BRCA2, BRD10, BRD2, BRI3BP, BRIP1, BRIX1, BST2, BTF3, BTG1, BTG2, BTN3A1, BTN3A2, BTN3A3, BUB1, BUB1B, BUB3, BZW1, BZW2, C16orf54, C1QBP, C1orf21, C21orf58, C9orf40, CACYBP, CALCOCO2, CALM2, CALM3, CALR, CAP1, CAPG, CAPNS1, CAPRIN1, CARHSP1, CARS1, CASP3, CASP8, CAVIN3, CBFB, CBR1, CBR3, CBX1, CBX3, CBX5, CBX7, CCAR1, CCDC124, CCDC167, CCDC174, CCDC18, CCDC186, CCDC34, CCDC85B, CCDC88C, CCL3, CCL4, CCL5, CCNA2, CCNB1, CCNB2, CCND2, CCNE1, CCNE2, CCNF, CCNH, CCNL1, CCPG1, CCR4, CCR7, CCSER2, CCT2, CCT3, CCT4, CCT5, CCT6A, CCT7, CCT8, CD109, CD151, CD2, CD200, CD247, CD27, CD320, CD37, CD38, CD3G, CD44, CD46, CD48, CD63, CD7, CD70, CD81, CD82, CD83, CD84, CD8A, CD9, CD96, CDC123, CDC20, CDC25B, CDC40, CDC42EP3, CDC42SE1, CDC42SE2, CDC45, CDC6, CDCA2, CDCA3, CDCA4, CDCA5, CDCA7, CDCA7L, CDCA8, CDK1, CDK13, CDK17, CDK2AP2, CDK4, CDK6, CDKN1B, CDKN2A, CDKN2C, CDKN2D, CDKN3, CDT1, CDV3, CEBPD, CENPA, CENPE, CENPF, CENPH, CENPK, CENPM, CENPN, CENPU, CENPW, CENPX, CEP152, CEP295, CEP55, CEP57, CFL1, CGAS, CHAF1A, CHCHD1, CHCHD10, CHCHD2, CHD1L, CHD2, CHD4, CHEK1, CHIC2, CHST12, CIP2A, CIRBP, CIRSR, CISD1, CISH, CIT, CITED2, CKAP2, CKAP2L, CKAP5, CKLF, CKS1B, CKS2, CLDND1, CLEC2B, CLIC1, CLIC3, CLK1, CLK4, CLPP, CLSPN, CLTA, CLTC, CMC1, CMPK1, CMSS1, CMTM6, CNOT4, CNOT6L, CNOT9, CNTRL, COL6A2, COMMD4, COMMD6, COMTD1, COPRS, COPS3, CORO1A, COTL1, COX17, COX5A, COX6C, COX7B, COX8A, COXFA4, CPAP, CREBRF, CREM, CSE1L, CSF1, CSF2, CSNK2B, CST7, CTLA4, CTNNAL1, CTPS1, CTSA, CTSS, CWF19L2, CXCR3, CXCR4, CXCR6, CYBA, CYC1, CYCS, CYLD, CYP1B1, CYTIP, DARS1, DAZAP1, DAZAP2, DBF4, DBI, DCAF7, DCP2, DCTPP1, DCUN1D5, DDB2, DDIT3, DDT, DDX21, DDX24, DDX39A, DDX5, DDX6, DECR1, DEK, DENR, DEPDC1, DEPDC1B, DGKH, DHFR, DHRS3, DHX15, DHX9, DIAPH3, DKC1, DLGAP5, DMAC1, DNA2, DNAJA1, DNAJB6, DNAJB9, DNAJC15, DNAJC9, DNMT1, DNMT3A, DNPH1, DOCK10, DPP4, DSCC1, DTL, DTYMK, DUSP2, DUSP4, DUSP5, DUSP6, DUT, DYNC2I2, DYNLL1, DYRK2, E2F1, E2F8, EAPP, EBNA1BP2, EBP, ECHS1, ECT2, EED, EEF1B2, EEF1D, EEF1E1, EEF2, EEIG1, EFHD2, EID1, EIF1AX, EIF1AY, EIF2AK1, EIF2S1, EIF2S2, EIF3A, EIF3B, EIF3E, EIF3H, EIF3I, EIF3L, EIF4A2, EIF4A3, EIF4G1, EIF5A, EIF5B, ELAVL1, ELF2, ELOC, EMC9, EML4, EMP3, ENO1, ENTPD1, ENY2, EOMES, EPB41, EPB41L2, EPC1, EPHA4, EPRS1, ERH, ERI1, ERO1A, ESCO2, ESYT1, ETF1, ETFA, ETFB, ETHE1, EVA1B, EWSR1, EXO1, EXOSC8, EZH2, F2R, FABP5, FAM107B, FAM111A, FAM111B, FAM120A, FAM3C, FAM53B, FANCD2, FANCI, FAU, FBL, FBXO32, FBXO34, FBXO5, FCGR3A, FCRL6, FDPS, FDX1, FEN1, FGD3, FGFBP2, FGFR1, FH, FIBP, FILIP1L, FKBP11, FKBP1A, FKBP2, FKBP3, FKBP5, FLT3LG, FOXM1, FTL, FURIN, FUT8, FXYD5, FXYD7, FYN, G3BP1, G3BP2, GAB3, GABARAPL1, GADD45GIP1, GALM, GALNT11, GAPDH, GART, GBP2, GCC2, GDI2, GGA2, GGCT, GGH, GIMAP1, GIMAP2, GIMAP4, GIMAP7, GINS1, GINS2, GLCCI1, GLIPR1, GLIPR2, GLO1, GLRX3, GLRX5, GMFG, GMNN, GMPS, GNAI2, GNB2, GNG5, GNG8, GNL2, GNL3, GOLGA8B, GOT2, GPATCH4, GPI, GPN3, GPR155, GPR174, GPR183, GPRIN3, GPSM3, GPX4, GRK3, GSPT1, GSTO1, GSTP1, GTF2A2, GTF2H5, GTF2I, GTF3A, GTF3C6, GTPBP4, GTSE1, GYPC, GZMA, GZMB, GZMH, GZMK, GZMM, H1-1, H1-10, H1-2, H1-3, H1-4, H1-5, H2AC11, H2AC12, H2AC13, H2AC14, H2AC15, H2AC16, H2AC20, H2AC21, H2AC4, H2AC6, H2AC8, H2AJ, H2AX, H2AZ1, H2AZ2, H2BC18, H2BC3, H2BC9, H3C10, H3C2, H3C3, H3C7, H3C8, H4C3, H4C4, H4C5, H4C8, HADHA, HAT1, HAUS1, HAVCR2, HBP1, HCFC1, HCST, HDAC2, HDAC7, HDGF, HECA, HELLS, HIKESHI, HINT1, HINT2, HIRIP3, HJURP, HK1, HLA-A, HLA-B, HLA-C, HLA-DPA1, HLA-DPB1, HLA-DQB1, HLA-DRB1, HLA-E, HLA-F, HMGA1, HMGB1, HMGB2, HMGB3, HMGN1, HMGN2, HMGN3, HMMR, HNRNPA1, HNRNPA2B1, HNRNPA3, HNRNPAB, HNRNPC, HNRNPD, HNRNPF, HNRNPK, HNRNPM, HNRNPR, HNRNPU, HOPX, HP1BP3, HPRT1, HSBP1, HSP90AA1, HSP90AB1, HSP90B1, HSPA4, HSPA5, HSPA8, HSPA9, HSPB1, HSPD1, HSPE1, HSPH1, HTATSF1, HUWE1, IARS1, ICOS, ID2, ID3, IDH2, IDS, IER2, IER3, IFI16, IFI27L1, IFI27L2, IFITM2, IFNG, IFNGR1, IFT25, IKBIP, IKZF1, IKZF4, IL10RA, IL27RA, IL2RA, IL2RB, IL32, IL4I1, IL4R, IL7R, ILF2, ILF3, IMMT, IMPDH2, INCENP, INPP5F, IPO5, IPO7, IRF1, IRF3, IRF4, ISCU, ISG20, ISOC2, ITGA5, ITGAE, ITGB1, ITGB2, ITGB3BP, ITGB7, ITM2A, ITM2B, ITM2C, IVNS1ABP, JAK1, JAKMIP2, JAML, JPT1, JUN, KANSL1, KAT6A, KDM5B, KDM7A, KHDRBS1, KHSRP, KIF11, KIF14, KIF15, KIF18A, KIF20B, KIF22, KIF23, KIF2C, KIF4A, KIFC1, KLF13, KLF2, KLF3, KLF6, KLHL24, KLRB1, KLRD1, KLRG1, KMT2E, KMT5A, KNL1, KNSTRN, KNTC1, KPNA2, KPNB1, LACTB, LAG3, LAIR2, LAMTOR2, LARP4, LAYN, LBH, LBR, LCP2, LDHA, LDHB, LEF1, LEO1, LEPROTL1, LGALS1, LGALS3, LIF, LIG1, LIMA1, LIMS1, LITAF, LMAN1, LMNB1, LMNB2, LMO4, LPAR6, LPGAT1, LPIN2, LRPPRC, LRR1, LRRC59, LRRFIP1, LRRN3, LSM2, LSM3, LSM4, LSM5, LSM7, LST1, LTA, LTB, LTV1, LY9, LYAR, LYPLA1, LYZ, MACROH2A1, MAD2L1, MAD2L2, MAF, MAGED2, MAGOHB, MAL, MAP7D3, MAPK1, MAPKAPK3, MASTL, MAT2A, MATK, MBD2, MBP, MCM10, MCM2, MCM3, MCM4, MCM5, MCM6, MCM7, MCM8, MCTP2, MCTS1, MCUR1, MDFIC, MDH1, MDH2, MDN1, MECP2, MELK, METAP2, METRNL, MFAP1, MGAT1, MGAT4A, MICOS10, MIDN, MIF, MIS18A, MIS18BP1, MKI67, MLEC, MMS22L, MND1, MORC3, MPHOSPH8, MPHOSPH9, MPST, MRFAP1, MRPL1, MRPL11, MRPL12, MRPL13, MRPL14, MRPL15, MRPL16, MRPL17, MRPL18, MRPL27, MRPL3, MRPL36, MRPL37, MRPL4, MRPL40, MRPL41, MRPL51, MRPL52, MRPL57, MRPS12, MRPS15, MRPS16, MRPS21, MRPS26, MRPS33, MRPS34, MRTO4, MSH2, MSH6, MSN, MT-ATP8, MT-CO3, MT-ND3, MT-ND4L, MT1E, MT1X, MT2A, MTCH2, MTDH, MTERF4, MTHFD1, MTHFD1L, MTHFD2, MXD3, MXD4, MXI1, MYADM, MYB, MYBL1, MYBL2, MYC, MYL12A, MYL6, MYL6B, MYLIP, MYO1E, MYO1F, MYO1G, MZT2A, MZT2B, N4BP1, N4BP2, N4BP2L2, NAA10, NAA38, NABP2, NAMPT, NANS, NAP1L1, NAP1L4, NASP, NCAPD2, NCAPD3, NCAPG, NCAPG2, NCAPH, NCAPH2, NCF4, NCK1, NCOR1, NCR3, NDC80, NDFIP1, NDFIP2, NDUFA12, NDUFA2, NDUFAB1, NDUFAF8, NDUFB2, NDUFB3, NDUFB6, NDUFB8, NDUFS5, NDUFS6, NDUFS8, NDUFV1, NDUFV2, NEDD9, NEIL3, NEK2, NFATC2, NFE2L3, NFKB1, NHP2, NHS, NIT2, NKG7, NME1, NMRK1, NOLC1, NONO, NOP10, NOP14, NOP53, NOP56, NOP58, NPC1, NPM1, NPM3, NPW, NR1D2, NR3C1, NSD2, NSMCE3, NUB1, NUCB2, NUCKS1, NUCLEOLIN, NUDC, NUDCD2, NUDT1, NUDT21, NUDT5, NUF2, NUP107, NUP210, NUP37, NUP58, NUP62, NUSAP1, NUTF2, OASL, OFD1, OLA1, ORC6, ORMDL1, OSM, OXCT1, PA2G4, PABPC1, PABPC4, PAG1, PAICS, PAK1, PAK1IP1, PARK7, PARP1, PARP8, PARPBP, PATL2, PAXX, PBK, PBXIP1, PCBP2, PCLAF, PCMTD1, PCNA, PCNT, PDAP1, PDCD11, PDCD4, PDCD5, PDE4A, PDHA1, PDIA6, PDS5A, PDS5B, PEBP1, PELP1, PET100, PFDN2, PFDN5, PFKP, PFN1, PGAM1, PGK1, PGP, PHB1, PHB2, PHC3, PHF1, PHF19, PHF6, PHLDA1, PHPT1, PHTF2, PIF1, PIGX, PIK3IP1, PIK3R1, PIM1, PIM2, PIN1, PITPNC1, PKM, PKMYT1, PLAAT4, PLCG2, PLCL2, PLEK, PLEKHA1, PLEKHF1, PLEKHO1, PLGRKT, PLK1, PMAIP1, PMEPA1, PMF1, PMVK, PNRC1, POLA1, POLD2, POLD3, POLE2, POLE3, POLQ, POLR1F, POLR2A, POLR2E, POLR2H, POLR2L, POLR3K, POMP, POP7, POU2F2, PPA1, PPIA, PPM1G, PPM1K, PPP1CA, PPP1CC, PPP1R14B, PPP2R2B, PPP2R5C, PRC1, PRDM1, PRDX1, PRDX2, PRDX3, PRDX6, PRELID1, PRF1, PRIM1, PRKACB, PRKAR1B, PRKCA, PRKDC, PRKX, PRMT1, PRMT2, PRPF40A, PRR11, PRR5L, PRRC2B, PSIP1, PSMA2, PSMA3, PSMA4, PSMA5, PSMA7, PSMB1, PSMB2, PSMB3, PSMB5, PSMB6, PSMB8, PSMC1, PSMC3, PSMC5, PSMD1, PSMD12, PSMD14, PSMD2, PSMD7, PSMD8, PSME2, PSMG1, PTBP1, PTGER2, PTGES3, PTGIR, PTMA, PTMS, PTPN11, PTPN4, PTPN6, PTPN7, PTPRC, PTPRE, PTTG1, PURA, PXMP2, PYHIN1, R3HDM2, RAB11FIP1, RAB8A, RABAC1, RABGAP1L, RABL6, RAC1, RAC2, RACGAP1, RACK1, RAD21, RAD51AP1, RAD51C, RALA, RALGAPA1, RALY, RAN, RANBP1, RANGAP1, RASA3, RBBP7, RBBP8, RBM17, RBM3, RBMX, RBPJ, RBX1, RCAN3, RCC1L, RCC2, RCSD1, RDH10, RDX, RECQL, REG4, RESF1, RFC1, RFC2, RFC3, RFC4, RFLNB, RFWD3, RGCC, RGS10, RGS16, RHOA, RHOC, RILPL2, RIPOR2, RMI1, RMI2, RNASEH2B, RNASEH2C, RNF125, RNF166, RNF19A, RNF213, RNPS1, ROMO1, RPA1, RPA3, RPL12, RPL21, RPL22L1, RPL23, RPL23A, RPL26L1, RPL30, RPL32, RPL34, RPL35A, RPL36AL, RPL38, RPL39, RPL39L, RPL4, RPL41, RPL9, RPLP0, RPS2, RPS26, RPS27, RPS27A, RPS28, RPS29, RPS3, RPSA, RRM1, RRM2, RSBN1, RSL1D1, RSRP1, RTRAF, RUNX1, RUVBL1, S100A11, S100A4, S100A6, S1PR1, S1PR5, SAC3D1, SAE1, SAMD3, SAMD9, SAMHD1, SAMSN1, SARAF, SASS6, SATB1, SCAF11, SCCPDH, SDF2L1, SEC11A, SEC14L1, SEC61B, SEC61G, SEC62, SELENOH, SELENOM, SELENOW, SELL, SELPLG, SEM1, SENP7, SEPHS2, SERBP1, SERINC1, SESN3, SET, SETD2, SF1, SF3A3, SF3B5, SFPQ, SFXN1, SGO1, SGO2, SH3BP5, SHCBP1, SHMT2, SIRPG, SIT1, SIVA1, SKA1, SKA2, SKA3, SKAP1, SKI, SKIL, SLAMF1, SLAMF7, SLBP, SLC1A4, SLC1A5, SLC25A3, SLC25A5, SLC25A6, SLC27A2, SLFN12L, SLFN5, SLIRP, SLTM, SLX9, SMAD7, SMAP1, SMAP2, SMARCC1, SMC1A, SMC2, SMC3, SMC4, SMCO4, SMS, SMURF2, SNRNP25, SNRNP70, SNRPA, SNRPA1, SNRPB, SNRPC, SNRPD1, SNRPD3, SNRPE, SNRPF, SNRPG, SNRPN, SNU13, SNX10, SNX5, SNX9, SOCS1, SOCS2, SOD1, SON, SORL1, SOS1, SPAG5, SPATA13, SPC24, SPC25, SPDL1, SPTBN1, SQLE, SRGAP3, SRI, SRM, SRP72, SRP9, SRPK1, SRRT, SRSF1, SRSF10, SRSF11, SRSF2, SRSF3, SRSF4, SRSF5, SRSF7, SSBP1, SSNA1, SSRP1, ST8SIA1, STIL, STIP1, STK17A, STK17B, STK38, STK4, STMN1, STOM, STOML2, SUCLG1, SUMO1, SUMO2, SUMO3, SUN2, SUPT16H, SUZ12, SYF2, SYNCRIP, SYNE1, SYNE2, TAB2, TACC3, TAF15, TAGLN2, TALDO1, TANK, TARS1, TBC1D2B, TBC1D4, TBCC, TBCD, TC2N, TCERG1, TCF19, TCF7, TCP1, TDG, TES, TESC, TESPA1, TEX30, TFAM, TFDP1, TFRC, TGFBR2, TGFBR3, TGIF1, THOC7, THRAP3, TIGIT, TIMCC, TIMELESS, TIMM10, TIMM13, TIMM17A, TIMM8B, TIMP1, TIPIN, TK1, TKT, TLE4, TMA16, TMEM106C, TMEM123, TMEM14C, TMEM160, TMEM243, TMEM43, TMEM59, TMPO, TMSB10, TNFAIP3, TNFAIP8, TNFRSF18, TNFRSF1B, TNFRSF25, TNFRSF4, TNFRSF9, TNFSF10, TNFSF12, TNFSF13B, TNFSF4, TNRC6B, TNRC6C, TOMM40, TOMM7, TOP1, TOP2A, TOPBP1, TPGS2, TPI1, TPM3, TPM4, TPR, TPRKB, TPT1, TPX2, TRA2B, TRAF3IP3, TRANK1, TRAPPC1, TRAPPC10, TRAPPC6A, TRAT1, TRIM22, TRIM28, TRIM52, TRMO, TROAP, TSC22D3, TSPAN5, TSPO, TSR1, TTC14, TTC39B, TTF1, TTF2, TTK, TUBA1A, TUBA1B, TUBA1C, TUBB, TUBB4B, TUBG1, TUFM, TUT4, TXK, TXLNA, TXN, TXN2, TXNDC17, TXNIP, TXNL4A, TXNRD1, TYMP, TYMS, TYROBP, UBA1, UBA2, UBALD2, UBAP2L, UBB, UBC, UBE2C, UBE2I, UBE2M, UBE2N, UBE2S, UBE2T, UBL3, UBR2, UCHL5, UCP2, UHRF1, UNG, UQCC2, UQCRC1, UQCRFS1, UQCRH, UQCRQ, USP1, USP14, UTP11, UTRN, VAMP2, VASP, VCP, VDAC1, VDAC2, VDAC3, VDR, VIM, VMP1, VPS25, VPS29, VPS4B, VRK1, WBP4, WDHD1, WDR1, WDR43, WDR75, WDR76, WEE1, WHAMM, WIPF1, XCL1, XCL2, XPO1, XRCC2, XRCC5, XRCC6, YBX1, YEATS4, YPEL3, YPEL5, YTHDC1, YWHAE, YWHAH, ZBED2, ZBP1, ZBTB1, ZBTB20, ZBTB32, ZBTB38, ZBTB7A, ZCRB1, ZDHHC12, ZEB2, ZFP36, ZFP36L2, ZFYVE28, ZNF276, ZNF33A, ZNF430, ZNF506, ZNF593, ZNF704, ZNF706, ZNF721, ZNF91, ZNF92, ZWILCH, ZWINT
